Paper: PMC12605006
Gene lists read by software from the paper's tables and supplementary files (Rummagene). Names were converted to human gene symbols, whatever the organism studied; row order is not kept.

Column: mmc3.pdf-2-Gene
Genes (8): ABCB11, ABCB4, GAPDH, HPRT1, NR0B2, NR1H4, RARA, SDHA

Column: mmc3.pdf-2-Taq_ID
Genes (8): ABCB4, FXR1, FXR2, GAPDH, HPRT1, NR0B2, RARA, SDHA
